Paper: PMC4297229
Source: Rummagene, which extracts columns of genes from supplementary tables. Genes are given as human symbols even where the study used another organism, and not in the table's order.

Column: v1.xml-Table_1-Gene_Name
Genes (20): NLRP13, NLRP12, POP1, NLRP8, AIM2, NLRP11, NLRP2, NLRP1, NLRP10, NLRP3, NLRP5, NLRP9, PYHIN1, NLRP7, POP4, NLRP14, MNDA, NLRP4, IFI16, NLRP6
